Paper: PMC7668131
Gene lists read by software from the paper's tables and supplementary files (Rummagene). Names were converted to human gene symbols, whatever the organism studied; row order is not kept.

Column: etm-20-06-09416.nxml--Target_gene
Caption: those of the control genes (∆∆Cq) (25). Primers used for PCR are presented in **Table I**  Primer sequencesGAPDHOCT4NANOGc-MYCSOX2MMP-2MMP-9TIMP-1BCL-2BAX
Genes (8): SOX2, BAX, POU5F1, TIMP1, NANOG, MMP2, GAPDH, MMP9
